Paper: PMC7003042
Source: Rummagene, which extracts columns of genes from supplementary tables. Genes are given as human symbols even where the study used another organism, and not in the table's order.

Column: mmr-21-03-1267.nxml--Gene
Caption: 60°C for 1 min. The primer sequences used for the qPCR are listed in **Table I**  Primer pairs for reverse transcription-quantitative PCRGAPDHGADD45ACCND3CCNB1CDC20CDC25BPCNAPLK1MCM2MCM3MCM7SERPINE1THBS1CASPASE7TNFRSF10B
Genes (14): SERPINE1, TNFRSF10B, CCND3, CDC20, GADD45A, CCNB1, THBS1, MCM2, MCM3, GAPDH, PLK1, PCNA, MCM7, CDC25B
